Paper: PMC10560230
Gene lists read by software from the paper's tables and supplementary files (Rummagene). Names were converted to human gene symbols, whatever the organism studied; row order is not kept.

Column: 41598_2023_Article_43507.nxml--Immune_cell
Caption: of our knowledge, there have been no previous studies that reported the role of COL1A**2**  Correlation analysis between COL1A2 and biomarkers of immune cells in colon cancer determined by TIMER databaseB cellCD79ACD8+ T cellCD8BCD4+ T cellM1 macrophageIRF5PTGS2M2 macrophageVSIG4MS4A4ANeutrophilITGAMCCR7Dendritic cellHLA-DQB1HLA-DRAHLA-DPA1CD1CNRP1ITGAX
Genes (14): MS4A4A, CD79A, ITGAM, CCR7, CD8B, CD1C, HLA-DPA1, HLA-DRA, IRF5, NRP1, HLA-DQB1, PTGS2, ITGAX, VSIG4
